Gene lists read by software from the paper's tables and supplementary files (Rummagene). Names were converted to human gene symbols, whatever the organism studied; row order is not kept.

Genes (28): IFT80 TULP3 KIF3B BBS9 DYNC2LI1 CEP135 CFAP36 OFD1 TMEM67 IFT172 IFT140 BBS4 SASS6 B9D1 ARL3 RFX1 IFT43 IFT54 CEP192 IFT122 BBS5 IFT56 KIFAP3 IFT38 CCP110 IFT46 DYNLL1 WDR35
Column: v1.xml-Table_1-Vertebrate_ortholog

Paper: PMC4610147
